Paper: PMC7959530 (part 3 of 6)
Gene lists read by software from the paper's tables and supplementary files (Rummagene). Names were converted to human gene symbols, whatever the organism studied; row order is not kept.

Column: pnas.2009206117.sd01.xlsx-EXO_Enrich_vs_Competition_362-Competition_383
Genes (367): ABCC1, ACAT1, ACO2, ACTB, ACVR1B, ADAM10, ADAM15, ADAM17, ADAM9, ADAR, ADIPOR1, AHSG, ALCAM, ALDH2, ALDOA, ALPL, ANO6, ANXA2, APLP2, APP, ASIC1, ATP11C, ATP1A1, ATP1B1, ATP1B3, ATP2B1, ATP2B4, ATP5F1A, ATP5F1B, ATP6V0A1, ATP7A, ATRN, BANF1, BCAM, BCAP31, BMPR2, BSG, C1orf35, CADM1, CADM4, CALU, CANX, CD109, CD276, CD44, CD47, CD55, CD59, CD81, CD9, CD99L2, CDC50A, CDH1, CDH2, CELSR2, CEMIP2, CHERP, CLDND1, CLTC, CNNM4, CNTN1, CPD, CPM, CPNE3, CS, CSNK2A1, CTNNA1, CTNNB1, CTNND1, CXADR, CYB5R3, DAG1, DBN1, DCBLD1, DCBLD2, DDX1, DDX17, DDX21, DDX3X, DDX5, DHX9, DNASE1L1, DSC2, DSC3, DSG2, ECE1, ECHS1, EDIL3, EEF2, EFNA5, EFNB1, EFNB2, EFNB3, EGFR, ELAVL1, EMB, ENPP1, EPB41L2, EPHA2, EPHA4, EPHA7, EPHB4, ERBB2, ESYT1, ETFA, F11R, F5, FBLN1, FKBP8, FLRT3, FUBP3, FZD6, FZD7, GANAB, GAS1, GJA1, GNAI3, GNB1, GNL3, GOLIM4, GOT2, GPC3, GPC4, H1-2, H1-3, H1-4, H2AC20, HADHA, HLA-B, HMOX2, HNRNPA0, HNRNPA1, HNRNPA2B1, HNRNPA3, HNRNPAB, HNRNPD, HNRNPF, HNRNPH1, HNRNPH3, HNRNPK, HNRNPL, HNRNPM, HNRNPR, HSD17B10, HSP90AB1, HSP90B1, HSPA5, HSPA8, HSPA9, HSPD1, HSPE1, IFNGR1, IGF1R, IGF2R, IGSF3, IGSF8, IL1RAP, IL6ST, ILF2, ILF3, IMMT, INSR, IRS4, ITGA1, ITGA2, ITGA3, ITGA5, ITGA7, ITGA8, ITGAV, ITGB1, ITGB5, ITIH2, JAM3, JUP, KHSRP, KIAA1549, KLRG2, KPNB1, LAMB1, LDHB, LDLR, LGALS3, LMAN2, LMNB1, LNPEP, LRFN1, LRPPRC, LRRC4B, LRRC59, LRRC8A, MACROH2A1, MATR3, MCAM, MDH2, MERTK, MET, METAP1, MFAP3, MFGE8, MME, MOXD1, MPZL1, MTCH2, MTHFD1L, MXRA8, MYADM, MYBBP1A, NAT10, NCR3LG1, NCSTN, NEO1, NONO, NOP56, NOP58, NOTCH3, NPM1, NPTN, NRCAM, NRP1, NUCLEOLIN, OAT, OCLN, P4HB, PCBP1, PCBP2, PCDH10, PCDH7, PCDH9, PCDHGC3, PDIA3, PDIA4, PDIA6, PGRMC2, PHB1, PHB2, PLD3, PLXNA2, PMPCB, PODXL, PRDX1, PROCR, PRP4K, PRPF19, PRPF8, PTBP1, PTGFRN, PTGIS, PTK7, PTPRA, PTPRG, PTPRK, RAB14, RAB7A, RANBP2, RBMX, ROR1, ROR2, RPL10, RPL10A, RPL13, RPL18, RPL23, RPL24, RPL27, RPL27A, RPL3, RPL30, RPL4, RPL5, RPL6, RPL8, RPL9, RPS11, RPS12, RPS23, RPS27A, RPS3, RPS3A, RPS4X, RPS5, RPS7, RRP12, RTN4R, RTN4RL2, RUVBL1, SCAMP4, SCARB1, SEMA4C, SERPINC1, SERPINH1, SF3A3, SF3B1, SF3B3, SFPQ, SHISA2, SHMT2, SLC12A2, SLC12A7, SLC16A1, SLC19A1, SLC19A2, SLC1A3, SLC1A5, SLC20A1, SLC20A2, SLC26A2, SLC26A6, SLC29A1, SLC2A1, SLC30A1, SLC35F2, SLC38A1, SLC38A2, SLC39A10, SLC39A14, SLC39A6, SLC3A2, SLC44A1, SLC4A2, SLC4A7, SLC7A1, SLC7A11, SLC7A2, SLC7A3, SLC7A5, SLIT2, SLITRK3, SLITRK5, SMPDL3B, SND1, SNRNP200, SORT1, SRSF3, STEAP1, STEAP2, STXBP3, SUSD5, SYNCRIP, SYPL1, TFRC, TGFBR1, TMED10, TNFRSF10B, TOMM20, TOP1, TPBG, TRIM28, TSPAN33, TSPAN6, TUBA1A, TUBB, TUFM, ULBP2, ULBP3, UNC5B, UQCRC1, VASN, VDAC1, VDAC2, VDAC3, VIM, XRCC5, XRCC6, XRN2, ZDHHC5, ZMPSTE24

Column: pnas.2009206117.sd01.xlsx-EXO_Enrich_vs_Competition_362-Overlap_362
Genes (346): ABCC1, ACAT1, ACO2, ACTB, ACVR1B, ADAM10, ADAM15, ADAM17, ADAM9, ADAR, ADIPOR1, AHSG, ALCAM, ALDOA, ALPL, ANO6, APLP2, APP, ASIC1, ATP11C, ATP1A1, ATP1B1, ATP1B3, ATP2B1, ATP2B4, ATP5F1A, ATP5F1B, ATP6V0A1, ATP7A, ATRN, BANF1, BCAM, BCAP31, BSG, C1orf35, CADM4, CALU, CANX, CD109, CD276, CD44, CD47, CD55, CD59, CD81, CD9, CD99L2, CDC50A, CDH1, CDH2, CEMIP2, CLDND1, CLTC, CNNM4, CNTN1, CPD, CPM, CPNE3, CS, CSNK2A1, CTNND1, CXADR, CYB5R3, DAG1, DBN1, DCBLD1, DCBLD2, DDX1, DDX17, DDX21, DDX3X, DDX5, DHX9, DNASE1L1, DSC2, DSG2, ECE1, ECHS1, EDIL3, EEF2, EFNA5, EFNB1, EFNB2, EFNB3, EGFR, ELAVL1, EMB, ENPP1, EPB41L2, EPHA2, EPHA4, EPHA7, EPHB4, ERBB2, ESYT1, ETFA, F5, FBLN1, FKBP8, FLRT3, FUBP3, FZD6, FZD7, GANAB, GAS1, GJA1, GNAI3, GNB1, GNL3, GOLIM4, GOT2, GPC3, GPC4, H1-2, H1-3, H1-4, H2AC20, HADHA, HLA-B, HMOX2, HNRNPA0, HNRNPA1, HNRNPA2B1, HNRNPA3, HNRNPAB, HNRNPD, HNRNPF, HNRNPH1, HNRNPH3, HNRNPK, HNRNPL, HNRNPM, HNRNPR, HSD17B10, HSP90AB1, HSP90B1, HSPA5, HSPA8, HSPA9, HSPD1, HSPE1, IFNGR1, IGF1R, IGF2R, IGSF3, IGSF8, IL1RAP, IL6ST, ILF2, ILF3, IMMT, INSR, IRS4, ITGA1, ITGA2, ITGA3, ITGA5, ITGA7, ITGA8, ITGAV, ITGB1, ITGB5, ITIH2, JAM3, JUP, KHSRP, KIAA1549, KLRG2, KPNB1, LAMB1, LDHB, LDLR, LMAN2, LMNB1, LNPEP, LRFN1, LRPPRC, LRRC4B, LRRC59, LRRC8A, MACROH2A1, MATR3, MCAM, MDH2, MERTK, MET, METAP1, MFAP3, MFGE8, MME, MOXD1, MPZL1, MTCH2, MTHFD1L, MXRA8, MYADM, MYBBP1A, NAT10, NCR3LG1, NCSTN, NEO1, NONO, NOP56, NOP58, NOTCH3, NPM1, NPTN, NRCAM, NRP1, OAT, OCLN, P4HB, PCBP1, PCBP2, PCDH10, PCDH7, PCDH9, PCDHGC3, PDIA3, PDIA4, PDIA6, PGRMC2, PHB1, PHB2, PLD3, PMPCB, PRDX1, PROCR, PRPF19, PRPF8, PTBP1, PTGFRN, PTGIS, PTK7, PTPRA, PTPRG, PTPRK, RAB14, RAB7A, RANBP2, RBMX, ROR1, ROR2, RPL10, RPL10A, RPL13, RPL18, RPL23, RPL27, RPL27A, RPL3, RPL30, RPL4, RPL5, RPL6, RPL8, RPL9, RPS11, RPS12, RPS23, RPS27A, RPS3, RPS3A, RPS4X, RPS5, RPS7, RRP12, RTN4R, RTN4RL2, RUVBL1, SCAMP4, SCARB1, SEMA4C, SERPINC1, SERPINH1, SF3A3, SF3B1, SF3B3, SFPQ, SHISA2, SLC12A2, SLC12A7, SLC16A1, SLC19A1, SLC1A3, SLC1A5, SLC20A1, SLC20A2, SLC26A2, SLC26A6, SLC29A1, SLC2A1, SLC30A1, SLC35F2, SLC38A1, SLC38A2, SLC39A10, SLC39A14, SLC39A6, SLC3A2, SLC44A1, SLC4A2, SLC7A1, SLC7A11, SLC7A2, SLC7A5, SLIT2, SLITRK3, SLITRK5, SMPDL3B, SND1, SNRNP200, SORT1, STEAP1, STEAP2, STXBP3, SUSD5, SYNCRIP, SYPL1, TFRC, TGFBR1, TMED10, TNFRSF10B, TOMM20, TOP1, TPBG, TRIM28, TSPAN33, TSPAN6, TUBA1A, TUBB, TUFM, ULBP2, ULBP3, UNC5B, UQCRC1, VASN, VDAC1, VDAC2, VDAC3, VIM, XRCC5, XRCC6, XRN2, ZDHHC5, ZMPSTE24

Column: pnas.2009206117.sd01.xlsx-TF_R1_44_-_norm-Gene_Symbol
Genes (2002): AAAS, AARS1, AARS2, AATF, ABCD3, ABCE1, ABCF1, ABCF2, ABHD10, ABHD12, ABI1, ABI2, ACACA, ACAD9, ACADM, ACADSB, ACAT1, ACAT2, ACBD3, ACIN1, ACLY, ACO2, ACP1, ACSL3, ACSL4, ACTB, ACTC1, ACTL6A, ACTN1, ACTN4, ACTR10, ACTR1A, ACTR3, ACVR2A, ADAM10, ADAM15, ADAM22, ADAM23, ADAM9, ADAR, ADD1, ADD3, ADSL, ADSS2, AGAP2, AGK, AGTRAP, AHCTF1, AHCY, AHCYL1, AHNAK, AHSA1, AIFM1, AIMP2, AK2, AKAP1, AKAP12, AKAP17A, AKAP8, AKAP8L, ALB, ALCAM, ALDH18A1, ALDH2, ALDH3A2, ALDOA, ALDOC, ALG1, ALG5, ALKBH5, ALPL, ALYREF, AMOT, ANAPC7, ANK3, ANKIB1, ANKLE2, ANKRD18A, ANKRD28, ANKRD50, ANKRD54, ANP32A, ANP32E, ANTXR1, ANTXR2, ANXA11, ANXA2, ANXA5, ANXA6, ANXA7, AP1B1, AP1G1, AP2A1, AP2A2, AP2B1, AP2M1, AP2S1, AP3B1, AP3D1, AP3M1, APH1A, API5, APLP2, APOBEC3C, APP, APPL1, APRT, ARF3, ARF4, ARF5, ARF6, ARFGAP1, ARFGAP2, ARFIP2, ARHGEF39, ARID2, ARIH2, ARL1, ARL15, ARL2, ARL6IP5, ARL8A, ARL8B, ARMC1, ARMCX3, ARPC3, ARV1, ARVCF, ASCC1, ASCC2, ASH2L, ASIC1, ASNS, ATAD1, ATAD2, ATAD3A, ATAD3B, ATG9A, ATL2, ATL3, ATP11C, ATP1A1, ATP1B1, ATP1B3, ATP2A2, ATP2B1, ATP5F1A, ATP5F1B, ATP5MC2, ATP5MF, ATP5PB, ATP5PO, ATP6V0A1, ATP6V0A2, ATP6V0D1, ATP6V1A, ATP6V1B2, ATP6V1E1, ATP6V1G1, ATP6V1H, ATPAF1, ATXN10, ATXN2, ATXN2L, BAG2, BAG4, BAG5, BAIAP2, BAZ1A, BAZ1B, BCAM, BCAP31, BCAS2, BCL2L12, BCLAF1, BCORL1, BECN1, BET1, BID, BMS1, BOP1, BRAT1, BRD9, BRIX1, BSG, BTD, BTN2A1, BUB3, C1QBP, C1orf35, C8orf33, CAAP1, CACNA2D1, CACYBP, CADM1, CADM4, CALD1, CALR, CALU, CAMK2D, CAND1, CANX, CAP1, CAPNS1, CAPRIN1, CAPZA1, CAPZA2, CAPZB, CARHSP1, CARM1, CASC3, CASK, CAV1, CBX1, CBX5, CBX8, CCAR1, CCDC124, CCDC47, CCDC6, CCDC77, CCDC86, CCDC97, CCHCR1, CCNA2, CCNK, CCNY, CCNYL1, CCT2, CCT3, CCT4, CCT5, CCT6A, CCT7, CCT8, CD109, CD151, CD276, CD2AP, CD2BP2, CD44, CD46, CD47, CD55, CD58, CD59, CD63, CD81, CD9, CD99L2, CDC37, CDC40, CDC42, CDC42EP1, CDC50A, CDC5L, CDC73, CDCA7L, CDH2, CDK1, CDK12, CDK5RAP3, CDKAL1, CEBPZ, CELF1, CEMIP2, CEP55, CEPT1, CERS5, CERS6, CFL1, CGGBP1, CHAMP1, CHCHD3, CHD1, CHD4, CHERP, CHMP5, CHORDC1, CHTOP, CHUK, CIAO1, CIAPIN1, CIRBP, CIRSR, CISD2, CKAP2, CKAP4, CKAP5, CKB, CLASP1, CLCC1, CLDND1, CLIC1, CLINT1, CLNS1A, CLPB, CLTA, CLTB, CLTC, CMTM7, CNBP, CNIH4, CNN2, CNN3, CNNM3, CNNM4, CNOT1, CNOT3, CNOT7, CNP, CNTLN, CNTN1, CNTNAP2, COG4, COG8, COIL, COL11A1, COL18A1, COL6A1, COMT, COPA, COPB1, COPB2, COPE, COPG1, COPG2, COPS2, COPS3, COPS7B, COPZ1, CORO1C, COXFA4, CPM, CPNE3, CPNE8, CPOX, CPSF3, CPSF6, CPSF7, CPT1A, CREM, CRK, CRKL, CRNKL1, CS, CSDE1, CSE1L, CSK, CSNK2A1, CSNK2A2, CSNK2B, CSRP2, CSTF2, CSTF2T, CSTF3, CTBP1, CTBP2, CTCF, CTDSPL2, CTH, CTNNA1, CTNNAL1, CTNNB1, CTNND1, CTPS1, CTR9, CTTN, CUL4B, CWC22, CXADR, CYB5B, CYB5R1, CYB5R3, CYC1, CYCS, CYFIP2, CYP20A1, CYP51A1, DAAM1, DACH1, DAG1, DAP3, DARS1, DARS2, DAZAP1, DBN1, DBNL, DBR1, DCAF13, DCAF7, DCP1A, DCP2, DCTN2, DCTN4, DCXR, DDB1, DDOST, DDRGK1, DDX1, DDX10, DDX17, DDX18, DDX20, DDX21, DDX24, DDX27, DDX39A, DDX39B, DDX3X, DDX42, DDX46, DDX5, DDX52, DDX54, DDX56, DDX6, DEGS1, DEK, DFFA, DHCR24, DHCR7, DHRS7, DHX15, DHX29, DHX30, DHX36, DHX9, DIABLO, DIAPH1, DICER1, DIS3, DKC1, DLAT, DLD, DLG1, DNAJA1, DNAJA2, DNAJC11, DNAJC5, DNAJC7, DNAJC8, DNM1L, DNMT3A, DNTTIP2, DOCK7, DPCD, DPF2, DPM1, DPY30, DPYSL2, DRAM2, DRG1, DRG2, DSC2, DSC3, DSG2, DSP, DSTN, DTNA, DUT, DYNC1LI1, DYNLL1, DYNLT1, EBNA1BP2, ECE1, ECHS1, ECI1, ECI2, EDC3, EDC4, EED, EEF1A1, EEF1B2, EEF1D, EEF1E1, EEF1G, EEF2, EFEMP1, EFNA3, EFNB1, EFNB2, EFNB3, EFTUD2, EGFLAM, EGFR, EGLN1, EHD4, EIF1AY, EIF2A, EIF2AK2, EIF2S1, EIF2S3, EIF3A, EIF3B, EIF3C, EIF3D, EIF3E, EIF3F, EIF3G, EIF3H, EIF3I, EIF3J, EIF3K, EIF3L, EIF3M, EIF4A1, EIF4A2, EIF4A3, EIF4B, EIF4E, EIF4G1, EIF4G3, EIF4H, EIF5, EIF5A, EIF6, ELAC2, ELAVL1, ELAVL2, ELMOD2, ELP2, EMB, EMC2, EMC8, EMD, EN1, ENO1, ENPP1, EPB41, EPB41L2, EPB41L3, EPB41L5, EPHA2, EPHA4, EPHA7, EPHB2, EPHB4, EPHX1, EPN1, EPN2, EPRS1, EPS15L1, ERBB2, ERC1, ERH, ERP29, ESD, ESYT1, ETF1, ETFA, EWSR1, EXD2, EXOC1, EXOC4, EXOC7, EXOSC10, EXOSC3, EXOSC6, EZR, F11R, F2, F5, FADS1, FADS2, FAF2, FAM120A, FAM89A, FAM91A1, FANCD2, FASN, FBL, FBLN1, FBXO22, FBXO7, FCF1, FDFT1, FDPS, FERMT2, FHL1, FHL2, FIP1L1, FKBP10, FKBP4, FKBP8, FLAD1, FLNA, FLNB, FLOT1, FLOT2, FLRT3, FLVCR1, FLYWCH1, FMNL1, FMR1, FNDC3A, FOXC1, FTO, FTSJ1, FTSJ3, FUBP1, FUBP3, FUNDC1, FUS, FXR1, FXR2, FYN, G3BP1, G3BP2, GAK, GALNT2, GAMT, GAN, GANAB, GAPDH, GAR1, GART, GAS1, GATA6, GCA, GCSH, GDI2, GEMIN4, GEMIN5, GEMIN8, GET3, GET4, GFPT1, GGT7, GHDC, GHITM, GIGYF2, GIPC1, GJA1, GLDC, GLO1, GLRX3, GLS, GLYR1, GMPS, GNA11, GNA13, GNAI1, GNAI2, GNAI3, GNAQ, GNAS, GNB1, GNB2, GNB4, GNL2, GNL3, GNL3L, GNPDA1, GOLGA2, GOLGA5, GOLIM4, GOLPH3, GOPC, GORASP1, GOSR1, GOSR2, GOT2, GPATCH4, GPC2, GPC3, GPC4, GPC6, GPD2, GRB2, GRSF1, GRWD1, GSPT1, GSTM3, GSTO1, GSTP1, GTF2I, GTF3C1, GTF3C2, GTF3C4, GTF3C5, GTPBP1, GTPBP4, H1-2, H1-3, H1-4, H1-5, H2AC20, H2AX, H2AZ1, H2BC13, H2BC26, HACL2, HADH, HADHA, HADHB, HARS1, HAT1, HAUS1, HAUS8, HBD, HBS1L, HCCS, HCFC1, HDAC1, HDAC2, HDGF, HDLBP, HEATR1, HEATR3, HEXIM1, HGS, HIC2, HK1, HLA-B, HLA-C, HM13, HMGB1, HMGB2, HMGCL, HMOX2, HNRNPA0, HNRNPA1, HNRNPA2B1, HNRNPA3, HNRNPAB, HNRNPC, HNRNPD, HNRNPF, HNRNPH1, HNRNPH2, HNRNPH3, HNRNPK, HNRNPL, HNRNPM, HNRNPR, HNRNPU, HNRNPUL1, HNRNPUL2, HOXD13, HOXD9, HPRT1, HSD17B10, HSD17B11, HSD17B12, HSDL1, HSDL2, HSP90AA1, HSP90AB1, HSP90B1, HSPA4, HSPA4L, HSPA5, HSPA8, HSPA9, HSPB1, HSPD1, HSPE1, HSPH1, HTATSF1, HYOU1, IARS1, IARS2, IBA57, IDH2, IDH3A, IFNGR1, IGF1R, IGF2BP1, IGF2BP2, IGF2BP3, IGSF8, IK, IL1RAP, ILF2, ILF3, ILK, ILKAP, IMMT, IMPDH1, IMPDH2, INA, INSR, INTS3, IPO4, IPO5, IPO7, IPO9, IQGAP1, IQGAP2, IRF2BP1, IRS4, ISOC2, IST1, ISYNA1, ITGA2, ITGA4, ITGA5, ITGA6, ITGAV, ITGB1, ITGB5, ITM2B, JAGN1, JAM3, JUP, KARS1, KAT7, KCMF1, KCNJ10, KCTD12, KCTD2, KDELR1, KDM1A, KEL, KHDRBS1, KHDRBS3, KHSRP, KIF11, KIF22, KIF23, KIF2A, KIF5B, KLC1, KLRG2, KPNA1, KPNA2, KPNA3, KPNA4, KPNA6, KPNB1, KRAS, KRI1, KRT1, KRT10, KRT14, KRT16, KRT2, KRT5, KRT6A, KRT9, KTN1, LAMB1, LAMC1, LAMP2, LAMP5, LAMTOR1, LAMTOR2, LANCL1, LANCL2, LARP1, LARP4, LARP4B, LARP7, LARS1, LAS1L, LASP1, LBR, LCLAT1, LDHA, LDHB, LEMD3, LGALS3, LIG3, LIMA1, LIMS1, LIN28B, LIN7A, LITAF, LLPH, LMAN1, LMAN2, LMF2, LMNA, LMNB1, LMNB2, LNPEP, LONP1, LPCAT1, LRCH2, LRFN1, LRPPRC, LRRC1, LRRC4B, LRRC59, LRRC8A, LRRFIP1, LSG1, LSM12, LSM14A, LSM2, LSM3, LSM7, LSR, LTV1, LUC7L, LUC7L2, LUC7L3, LUM, LYAR, LYN, LZTS2, M6PR, MACROH2A1, MACROH2A2, MAGED1, MAGED2, MAGOHB, MAP1B, MAP1S, MAP2K1, MAP4, MAPK1, MAPRE1, MAPRE2, MARCHF5, MARCKS, MARCKSL1, MARK1, MATR3, MAVS, MAZ, MBD1, MBD3, MBD4, MBNL1, MCAM, MCCC1, MCM2, MCM3, MCM3AP, MCM4, MCM5, MCM6, MCMBP, MCTS1, MDC1, MDH2, MDN1, MEAF6, MECP2, MED8, MEIS2, MELK, MERTK, MET, METAP1, MFAP3, MFAP3L, MFF, MGRN1, MGST3, MICA, MICOS13, MICU1, MIF, MIS18A, MKI67, MKRN2, MLF2, MMP15, MOCS2, MOXD1, MPG, MPP1, MPP2, MPRIP, MPZL1, MRC2, MRPL10, MSH2, MSH6, MSI1, MSI2, MSN, MT-CO1, MT-CO2, MTA1, MTA2, MTARC1, MTCH1, MTCH2, MTDH, MTPAP, MTREX, MXRA7, MYADM, MYBBP1A, MYH10, MYH9, MYL6, MYO1B, MYO1C, MYO1D, MYO6, MYO9B, NAA15, NAA40, NAP1L1, NAPA, NAPG, NASP, NAT10, NBN, NCAM1, NCAPH, NCAPH2, NCBP1, NCBP2, NCOA5, NCR3LG1, NCSTN, NDEL1, NDNF, NDUFB10, NDUFS8, NEDD4L, NEFL, NEFM, NEO1, NFATC1, NFIA, NFYB, NGFR, NHP2, NIP7, NISCH, NKAP, NKRF, NLRP6, NMD3, NME1, NMT1, NOC2L, NOL11, NOL7, NOL8, NOL9, NOLC1, NONO, NOP16, NOP2, NOP56, NOP58, NOSIP, NOTCH2, NPLOC4, NPM1, NPR3, NPTN, NR2F1, NRAS, NRCAM, NRP1, NSA2, NSDHL, NSRP1, NSUN2, NT5DC1, NT5DC2, NTHL1, NUCKS1, NUCLEOLIN, NUDC, NUDT21, NUFIP2, NUMA1, NUP107, NUP133, NUP153, NUP155, NUP160, NUP205, NUP214, NUP35, NUP50, NUP54, NUP62, NUP85, NUP88, NUP93, NUP98, NVL, NXF1, OAT, OCIAD1, OCLN, OGT, ORC3, ORC4, ORC5, OSBP, OSBPL11, OSBPL8, OSBPL9, OSCP1, OSTC, OTUB1, P4HB, PA2G4, PABPC1, PABPC4, PABPN1, PACC1, PACSIN2, PAFAH1B1, PAG1, PAICS, PAIP1, PAIP2, PALS1, PANK4, PARK7, PARP1, PATL1, PAWR, PBX1, PBX2, PC, PCBP1, PCBP2, PCCA, PCDH7, PCDH9, PCGF2, PCMT1, PCNA, PDAP1, PDCD11, PDCD2L, PDCD5, PDCD6, PDCD6IP, PDE12, PDHA1, PDHB, PDIA3, PDIA4, PDIA6, PDLIM1, PDLIM5, PDLIM7, PEBP1, PEF1, PELO, PERP, PES1, PEX14, PEX3, PEX5, PFAS, PFKM, PFN1, PFN2, PGAM5, PGD, PGK1, PGRMC1, PGRMC2, PHB1, PHB2, PHC3, PHF10, PHF3, PHF5A, PHF6, PHGDH, PHIP, PHPT1, PI4K2A, PI4KA, PIAS1, PICALM, PIGA, PIGS, PIK3R2, PIN1, PIP4K2C, PIP5K1A, PIP5K1C, PITPNB, PKM, PKP2, PLAA, PLCB3, PLEC, PLEKHA5, PLIN3, PLK1, PLRG1, PLS3, PLSCR1, PLSCR3, PLXNA1, PLXNB2, PM20D2, PMPCA, PMPCB, PNO1, PODXL, PODXL2, POGZ, POLA1, POLD1, POLDIP3, POLR1C, POLR1E, POLR1F, POLR2A, POLR2B, POLR2C, POLR2D, POLRMT, POP1, POR, PPA1, PPA2, PPAT, PPHLN1, PPIA, PPIB, PPIE, PPIG, PPIL1, PPIL4, PPM1G, PPME1, PPP1CA, PPP1CB, PPP1CC, PPP1R12A, PPP1R14B, PPP1R8, PPP1R9B, PPP2CA, PPP2CB, PPP2R1A, PPP2R2A, PPP2R5D, PPP3CB, PPP6C, PPP6R3, PQBP1, PRAF2, PRC1, PRCC, PRDX1, PRDX2, PRDX3, PRDX4, PRDX5, PRDX6, PREB, PREP, PRIM2, PRKAA1, PRKAB1, PRKAR2A, PRKAR2B, PRKCI, PRKCSH, PRKDC, PRMT3, PRMT5, PRNP, PROCR, PRP4K, PRPF19, PRPF38B, PRPF4, PRPF40A, PRPF6, PRPF8, PRPS1, PRPSAP2, PRR3, PRRC1, PRRC2A, PRRC2C, PRSS37, PSIP1, PSMA2, PSMA4, PSMB1, PSMB2, PSMC1, PSMC2, PSMC3, PSMC4, PSMC6, PSMD1, PSMD12, PSMD13, PSMD2, PSMD3, PSMD4, PSME1, PSME2, PSME3, PSMF1, PSMG1, PSPC1, PTBP1, PTBP3, PTDSS1, PTGES3, PTGFRN, PTK7, PTPN1, PTPN11, PTPRF, PTPRG, PTPRK, PTPRS, PTRH2, PUF60, PUM1, PURA, PURB, PVR, PXMP2, PXN, PYGL, QKI, QRICH1, RAB10, RAB11A, RAB11FIP1, RAB11FIP3, RAB13, RAB14, RAB18, RAB1A, RAB1B, RAB2A, RAB34, RAB35, RAB3D, RAB3GAP2, RAB5A, RAB5B, RAB5C, RAB6A, RAB7A, RAB8A, RABL3, RAC1, RAC3, RAD21, RAD23A, RAD50, RAI14, RALA, RALB, RALY, RAN, RANBP1, RANBP2, RANBP9, RANGAP1, RAP1A, RAP1B, RAP2B, RAP2C, RARS1, RAVER1, RBBP5, RBBP7, RBFA, RBFOX2, RBM12B, RBM15, RBM17, RBM22, RBM25, RBM26, RBM27, RBM28, RBM3, RBM39, RBM4, RBM5, RBM7, RBMS3, RBMX, RBMXL1, RBPJ, RCC1, RCC2, RCN1, RDX, RECK, RECQL, REEP5, REPS1, RER1, RETSAT, RFC1, RFC2, RFC3, RFC4, RFX1, RHBDD2, RHEB, RHOA, RHOB, RHOG, RHOT2, RIF1, RINT1, RIOK1, RNASEH2A, RNF114, RNF138, RNF2, RNH1, RNMT, RNPS1, RO60, ROR2, RP2, RPA1, RPA2, RPAP2, RPF2, RPL10, RPL10A, RPL11, RPL12, RPL13, RPL13A, RPL14, RPL15, RPL18, RPL18A, RPL19, RPL21, RPL22, RPL23, RPL23A, RPL24, RPL26, RPL27, RPL27A, RPL29, RPL3, RPL30, RPL31, RPL32, RPL34, RPL35A, RPL36, RPL36A, RPL37A, RPL4, RPL5, RPL6, RPL7, RPL7A, RPL7L1, RPL8, RPL9, RPLP0, RPLP1, RPN1, RPN2, RPP14, RPP30, RPRD1A, RPRD1B, RPRD2, RPS10, RPS11, RPS12, RPS13, RPS14, RPS15, RPS15A, RPS16, RPS18, RPS19, RPS2, RPS21, RPS23, RPS24, RPS25, RPS27, RPS27A, RPS3, RPS3A, RPS4X, RPS5, RPS6, RPS7, RPS8, RPS9, RPSA, RRAGB, RRAGC, RRAS2, RRM1, RRP1, RRP12, RRP15, RRP1B, RRP7A, RRP8, RRS1, RSF1, RSL1D1, RSPRY1, RTN1, RTN3, RTN4, RTN4R, RTN4RL2, RUVBL1, RUVBL2, RYR2, S100A10, SAAL1, SACM1L, SAFB, SAFB2, SAP18, SAR1A, SART1, SART3, SASS6, SCAF1, SCAF11, SCAMP1, SCAMP3, SCAMP4, SCARB1, SCARF2, SCCPDH, SCD, SCFD1, SCML2, SCO1, SCO2, SCRIB, SCYL1, SDC2, SDCBP, SDHA, SDHB, SDHC, SEC13, SEC22B, SEC23A, SEC23IP, SEC24B, SEC24C, SEC31A, SEC61A1, SEC61B, SEC62, SEC63, SENP3, SEPTIN7, SEPTIN9, SERBP1, SERPINC1, SERPINH1, SEZ6L2, SF1, SF3A1, SF3A3, SF3B1, SF3B2, SF3B3, SF3B4, SFPQ, SFXN1, SH3GL1, SH3GLB1, SHISA2, SHMT1, SHMT2, SHOC2, SIGMAR1, SIMC1, SIN3A, SIX2, SKP1, SLC12A2, SLC16A1, SLC16A2, SLC19A1, SLC1A3, SLC1A4, SLC1A5, SLC20A1, SLC23A2, SLC25A1, SLC25A11, SLC25A13, SLC25A15, SLC25A3, SLC25A40, SLC25A5, SLC25A6, SLC26A2, SLC26A6, SLC29A1, SLC2A1, SLC31A1, SLC35E1, SLC35F2, SLC38A1, SLC38A2, SLC39A10, SLC39A14, SLC39A6, SLC3A2, SLC44A1, SLC4A11, SLC4A1AP, SLC4A7, SLC5A6, SLC6A4, SLC75A1, SLC7A1, SLC7A5, SLIT2, SLITRK5, SLK, SMAD4, SMAD5, SMARCA4, SMARCA5, SMARCC1, SMARCC2, SMARCD1, SMARCE1, SMC1A, SMC2, SMC3, SMNDC1, SMPDL3B, SMU1, SNAP23, SNAP29, SNCA, SND1, SNRNP200, SNRNP40, SNRNP70, SNRPA, SNRPA1, SNRPB, SNRPB2, SNRPC, SNRPD1, SNRPD2, SNRPD3, SNRPE, SNTB2, SNW1, SNX18, SNX27, SNX3, SNX9, SOAT1, SON, SORT1, SPATA2L, SPATS2L, SPC25, SPCS2, SPG7, SPR, SPTAN1, SPTBN1, SPTBN2, SPTLC1, SPTLC2, SQSTM1, SRBD1, SRCAP, SREK1, SRGAP1, SRI, SRP68, SRP72, SRPK1, SRPK2, SRPRB, SRRM1, SRRM2, SRRT, SRSF1, SRSF11, SRSF2, SRSF3, SRSF4, SRSF5, SRSF6, SRSF7, SRSF9, SS18, SSR3, SSR4, SSRP1, ST13, STAG2, STAM, STAU1, STIM2, STIP1, STK10, STOML2, STRAP, STRBP, STRN, STT3B, STUB1, STX12, STX16, STX17, STX5, STX7, STXBP3, STXBP4, SUGP2, SUGT1, SUMO3, SUN1, SUN2, SUPT16H, SUPT5H, SURF4, SUSD5, SYAP1, SYMPK, SYNCRIP, SYNGR2, SYNJ2BP, TAF15, TAF8, TAGLN2, TARDBP, TARS1, TASOR, TAX1BP1, TBC1D10B, TBC1D15, TBCA, TBCB, TBCE, TBK1, TBL2, TBL3, TCF25, TCOF1, TCP1, TECR, TELO2, TENM3, TES, TEX10, TEX264, TFCP2, TFG, TFIP11, TFRC, THBS1, THOC2, THOC3, THOC5, THOC6, THRAP3, TIA1, TIAL1, TIMM17B, TIMM23, TIMM50, TIPRL, TJP1, TJP2, TK1, TKT, TLE4, TLN1, TMED10, TMED2, TMED5, TMEM109, TMEM11, TMEM205, TMEM209, TMEM214, TMEM230, TMEM33, TMEM43, TMF1, TMOD1, TMOD3, TMPO, TMT1A, TMUB1, TMX1, TMX2, TMX3, TNFRSF10B, TNIK, TNPO1, TNPO2, TNPO3, TOLLIP, TOMM20, TOMM40, TOP1, TOP2A, TOP2B, TOR1AIP1, TOX4, TP53, TP53BP1, TP53BP2, TPBG, TPI1, TPM3, TPM4, TPR, TPT1, TPX2, TRA2A, TRA2B, TRABD, TRANK1, TRAP1, TRIM25, TRIM26, TRIM28, TRIM33, TRIP12, TRIP6, TRMT1L, TSC22D1, TSG101, TSLIG3A, TSLIG3B, TSNAX, TSPAN33, TSPAN6, TSPO, TTC1, TTC27, TTF1, TTF2, TUBA1A, TUBA1B, TUBA1C, TUBAL3, TUBB, TUBB2B, TUBB4B, TUBB6, TUBG1, TUBGCP6, TUFM, TXLNA, TXLNG, TXN, TXNDC5, TXNL4A, TYSND1, U2AF2, U2SURP, UBA1, UBAP2L, UBE2G2, UBE2I, UBE2J1, UBE2L3, UBE2M, UBL5, UBL7, UBQLN4, UBTF, UBXN4, UCK2, UFL1, UFSP2, UHRF1, ULBP2, ULBP3, UMPS, UNC45A, UNC5B, UPF1, UPF3B, UQCRC1, UQCRC2, URB1, URB2, USO1, USP10, USP12, USP13, USP14, USP15, USP16, USP30, USP48, USP5, USP7, USP9X, UTP14A, UTP3, UTP6, VAMP2, VAMP7, VAPA, VAPB, VASP, VBP1, VCAN, VCL, VCP, VDAC1, VDAC2, VDAC3, VIM, VKORC1, VPS29, VPS35, VPS37B, VPS37C, VRK1, VTA1, VTI1B, VTN, WARS1, WASF2, WBP11, WBP2, WDR12, WDR26, WDR3, WDR36, WDR43, WDR46, WDR6, WDR75, WDR77, WDR82, WDR91, WFS1, WRN, WTAP, WWP1, XAB2, XPO1, XPO5, XPOT, XRCC5, XRCC6, XRN2, YBX1, YES1, YIF1A, YIF1B, YIPF4, YIPF5, YTHDF2, YTHDF3, YWHAB, YWHAE, YWHAG, YWHAH, YWHAQ, YWHAZ, YY1, ZBTB33, ZC3H11A, ZC3H14, ZC3H15, ZC3H18, ZC3HAV1, ZC3HAV1L, ZC3HC1, ZCCHC8, ZDHHC17, ZFPL1, ZFR, ZMPSTE24, ZMYM3, ZMYM4, ZNF207, ZNF280C, ZNF281, ZNF326, ZNF346, ZNF503, ZNF512, ZRANB2, ZW10, ZYX
